Paper: PMC8256358
Source: Rummagene, which extracts columns of genes from supplementary tables. Genes are given as human symbols even where the study used another organism, and not in the table's order.

Column: JCMM-25-6388-s007.docx-0-Gene; JCMM-25-6388-s003.docx-0-Gene
Caption: TableS4  Click here for additional data file
Genes (29): SLC16A1, MELTF, NEIL3, LOXL2, GJB2, IRX5, GNA14, ANLN, ITGA6, CRTAC1, SLC16A11, MS4A1, GAPDH, RGS20, BMAL2, ENTREP1, BMP5, GJB3, DSG2, KRT6A, FSCN1, ECT2, TMEM171, PKP2, SHCBP1, IL20RB, PLEK2, PLOD2, VIPR1

Column: JCMM-25-6388-s011.docx-0-Gene
Caption: Invasion‐related genes were obtained from the CancerSEA website, 16 which contains 97 genes (Table **S1**)  TableS1  Click here for additional data file
Genes (97): CCNE1, IFI30, COL10A1, HNRNPDL, NDUFB7, TNFAIP6, CEMIP, HNRNPU, TGFBI, SPOCK1, LOX, LUM, GREM1, DDX5, AKR1B1, RRAS2, MFAP5, PDGFRB, DAB2, FN1, ITGBL1, NOX4, CAPG, BAG1, EDNRA, PRRX1, ATP5PB, FBN1, LRRC15, SEPHS2, HMGB2, RALY, MXRA5, CRISPLD2, SLC25A5, POSTN, PLAU, CCN1, YBX1, TXNDC9, COL1A1, TUBB, CLEC4A, SNAI2, CBX1, ADAM12, NID2, PNN, INHBA, C1QB, COMP, COL5A2, AMD1, THY1, WWTR1, THBS2, PSMA2, LAMB1, COL1A2, COPZ2, CKS2, TMEM158, OLFML2B, NUAK1, ASPN, MMP11, GNAS, LGALS1, PROS1, FAP, HSD17B4, CSE1L, COL3A1, CDH11, COL11A1, HEY1, MMP2, HNRNPM, VCAN, COL5A1, CKS1B, CTSK, UBE2V2, RGS4, COL6A3, H2AZ1, CALD1, LAMC1, PPIC, LRRC17, BGN, TUBB6, LOXL2, TP53I3, COL6A2, PSMB4, AEBP1

Column: JCMM-25-6388-s002.docx-0-Gene
Caption: 19 genes were found to be associated with LUAD prognosis (P < .01; Table **S2**)  TableS2  Click here for additional data file
Genes (19): CKS1B, NID2, TGFBI, UBE2V2, YBX1, TP53I3, TUBB6, SNAI2, PSMA2, SPOCK1, LOXL2, HNRNPM, LAMC1, OLFML2B, H2AZ1, PPIC, PRRX1, CSE1L, LAMB1
